Paper: PMC5937280
Gene lists read by software from the paper's tables and supplementary files (Rummagene). Names were converted to human gene symbols, whatever the organism studied; row order is not kept.

Column: v1.xml-Table_1-Discovery
Genes (10): TBX15 PAX3 SUPT3H KCTD15 DCHS2 ASPM PKDCC SOX9 PAX1 CDH18
